Paper: PMC11130154
Gene lists read by software from the paper's tables and supplementary files (Rummagene). Names were converted to human gene symbols, whatever the organism studied; row order is not kept.

Column: 41416_2024_2671_MOESM1_ESM.docx-0-Marker
Genes (6): FAP ITGB1 PDPN PECAM1 PTPRC THY1
